Gene lists read by software from the paper's tables and supplementary files (Rummagene). Names were converted to human gene symbols, whatever the organism studied; row order is not kept.

Genes (183): ABCA12, ABCA6, ABCC2, ADAMTS15, ADAMTS19, ADAMTS4, ADAMTSL1, ADCY10, AEBP1, AKAP6, AKR1B10, ALDH3A1, ANXA9, APLN, ARHGAP6, ATG16L2, BCL6B, BLMH, BMPER, C1S, C3AR1, CA3, CA9, CACNB4, CAMK1D, CASP14, CCDC88C, CD101, CD164L2, CD248, CDK6, CHD5, CHN2, CLSTN2, CMTM4, CNKSR2, CNTNAP1, COL1A2, CORO1A, CREB5, CSF1, CSPG4, CXCL14, CXXC4, CYFIP2, DISC1, DNAH2, DOCK10, DPF3, DQX1, DSC1, DYNC2H1, EGLN3, EOMES, EPM2A, ETS1, ETV7, EVA1A, FAM131B, FAM3C, FHAD1, FMOD, GIMAP8, GJC2, GKN1, GNG2, GOLGA6C, GOLGA7B, GPR85, GPSM3, GRIA1, GRIN3A, HS6ST2, HSD11B2, ICAM1, IGDCC4, IGFL1, IGIP, IL17RE, IL1RAP, IL20, IL24, IL32, IL33, IL6R, IL7, IL7R, IRAK3, ITGAM, ITPR1, KIAA0408, KLHDC1, LAPTM5, LMO2, LOC102724117, LSP1, LY6G5B, MAP1A, MCOLN2, MDGA1, MME, MMP3, MMP9, MOSPD2, MUC19, MYB, MYH15, MYLK3, NECTIN4, NGFR, NODAL, NOL4L, NRG2, NRGN, OLR1, OTUD7A, OTULINL, P2RY1, PANX2, PAPSS2, PDGFD, PHACTR3, PHYHIPL, PIK3R1, PISD, PKIA, PLAT, PLB1, PLXNC1, POU3F1, PPT2, PRG4, PROS1, PSTPIP1, REM2, RIPPLY3, RNF212B, RSAD2, RUNX2, RWDD2A, S100A9, SAA1, SCN4B, SDC2, SEMA3G, SERP2, SFXN1, SLC16A14, SLC22A4, SLC25A18, SLCO4A1, SMCO4, SPAG17, SPC25, SPDYE5, SPINK5, SPRR2A, STING1, STOX2, STS, SYT16, SYTL5, TAF9B, TCEAL7, TET1, THAP9, TMEM100, TMEM156, TNC, TNFSF13B, TNFSF15, TNFSF18, TNFSF4, TNS1, TP53INP1, TRO, TSPAN7, TXNIP, ULK4, USH2A, VGLL3, ZBTB7C, ZNF678
Column: NIHMS831957-supplement-4.xlsx-Sheet1-Symbol
Caption: threshold, there were a total of 208 genes decreased by VGLL3 RNAi in keratinocytes (**Supplementary Table 3**)

Genes (390): ACSL5, ADA2, ADAM19, ADAMDEC1, ADAP2, AIF1, AIM2, AKR1B10, ALOX5AP, ANKRD44, AOAH, APBB1IP, APOBEC3C, APOBEC3D, APOBEC3F, APOBEC3G, APOL1, APOL2, APOL4, APOL6, AREG, ARHGAP15, ARHGAP25, ARL4C, ARPC1B, ARRB2, BIN2, BIRC3, BLNK, BST2, BTLA, BTN3A1, C1QA, C1QB, C1QC, C1orf162, C2, C3AR1, CAMK4, CARD11, CARD16, CASP1, CCDC69, CCL19, CCL4, CCL5, CCL8, CCR1, CCR2, CCR5, CD163, CD180, CD2, CD226, CD274, CD37, CD38, CD3D, CD3E, CD3G, CD4, CD40, CD48, CD52, CD53, CD68, CD69, CD80, CD86, CD96, CFB, CGAS, CH25H, CHI3L2, CHST11, CIMAP1B, CKS2, CLEC2D, CLEC4C, CLEC4E, CLEC7A, CMPK2, CORO1A, CSF2RB, CSK, CST7, CTLA4, CTSC, CTSL, CTSS, CTSZ, CXCL10, CXCL11, CXCL13, CXCL9, CXCR3, CXCR4, CYBA, CYBB, CYFIP2, CYRIA, CYRIB, CYTH4, CYTIP, DDX60, DDX60L, DMXL2, DOCK10, DOCK2, DOCK8, DTX3L, EIF2AK2, EPGN, EPSTI1, ERAP2, EVI2A, EVI2B, FCER1G, FCMR, FMNL1, FOSL1, FPR1, FPR3, FYB1, GALM, GAPT, GBP1, GBP2, GBP3, GBP4, GBP5, GCNT4, GIMAP2, GIMAP4, GIMAP7, GIMAP8, GLRX, GMFG, GNLY, GPR171, GPR174, GPR183, GPR65, GPR82, GZMA, GZMB, GZMH, GZMK, H2AC15, H2BC11, H2BC26, HAVCR2, HCLS1, HCST, HELB, HERC5, HERC6, HESX1, HFE, HLA-C, HLA-DPA1, HS3ST3B1, IDO1, IFI16, IFI27, IFI30, IFI35, IFI44, IFI44L, IFI6, IFIH1, IFIT1, IFIT2, IFIT3, IFIT5, IFITM1, IGFL1, IGSF6, IKZF1, IKZF3, IL10RA, IL12RB2, IL2RA, IL2RG, IL32, IL7R, INPP5D, IRF1, IRF8, IRF9, ISG15, ISG20, ITGA4, ITGAL, ITGAX, ITGB2, ITK, KCNA3, KLHDC7B, KLHL6, KLRC1, KLRC3, KLRC4-KLRK1, KRT16, KRT6B, KRT6C, KYNU, LAIR1, LAIR2, LAMP3, LAP3, LAPTM5, LAX1, LCE3D, LCE3E, LCN2, LCP1, LCP2, LGALS3BP, LGMN, LILRB1, LILRB2, LILRB4, LMNB1, LY96, LYN, LYZ, MCOLN2, MDK, MILR1, MLKL, MMP9, MNDA, MPEG1, MS4A4A, MS4A6A, MS4A7, MSR1, MX1, MX2, MYBL1, MYO1G, NABP1, NCKAP1L, NCOR2, NKG7, NLRC5, NMI, NRP2, NT5E, OAS1, OAS2, OAS3, OASL, OR52N4, P2RY10, P2RY8, PAG1, PARP11, PARP12, PARP14, PARP15, PARP8, PARP9, PARVB, PDCD1LG2, PDE3B, PI3, PIK3AP1, PIK3CG, PILRA, PLA2G7, PLAAT4, PLAC8, PLAUR, PLCB2, PLEK, PLEKHO1, PLSCR1, PMCH, PML, PPM1K, PSMB9, PTPN22, PTPN6, PTPRC, PTPRCAP, PTPRJ, PYHIN1, RAC2, RARRES1, RASSF4, RGS1, RIGI, RIPOR2, RNASE6, RNF213, RSAD2, RTP4, S100A7, S100A8, S100A9, SAA1, SAMD9, SAMD9L, SAMHD1, SAMSN1, SASH3, SCIMP, SCO2, SECTM1, SEL1L3, SELL, SELPLG, SERPINA1, SERPINB3, SERPINB4, SERPINB9, SGO1, SH2D1A, SH2D2A, SIGLEC1, SIRPG, SLAMF6, SLAMF7, SLAMF8, SLC15A3, SLC20A1, SLC2A3, SLCO2B1, SLFN12L, SLFN13, SLFN5, SNX10, SP100, SP110, SP140, SPI1, SPN, SPOCK2, SPRR1A, SPRR1B, SPRR2B, SPRR2F, SRGN, ST8SIA4, STAP1, STARD4, STAT1, STAT2, STAT4, STK17B, SYP, TAGAP, TAP1, TAS2R14, TASL, TCN2, TFEC, TGFB1, THEMIS, THEMIS2, TIFAB, TLR2, TLR3, TLR7, TMSB10, TNFRSF10C, TNFSF10, TNFSF13B, TRANK1, TRAT1, TRIM14, TRIM22, TRIM38, TRIM5, TYMP, TYROBP, UBD, UBE2L6, USP18, VAV1, VCAM1, WARS1, WAS, WDFY4, WIPF1, XAF1, ZBP1, ZNFX1
Column: NIHMS831957-supplement-6.xlsx-SCLE-Symbol
Caption: in the pathogenesis of SLE28,29. Similarly, we found that upon VGLL3 knockdown, SCLE-increased genes (**Supplementary Table 5**)

Genes (808): A2ML1, ABCA12, ABCC1, ACADVL, ACP3, ACP7, ACTG1, ACTR3, ADAM17, ADAP2, ADAR, ADK, AHSA1, AKIRIN2, AKR1B10, ALAS1, ALDH3B2, ALOX12B, AMD1, ANAPC7, ANKHD1, ANKRD13A, ANKRD22, ANLN, ANXA1, AP1B1, APOL1, AQP3, ARAP2, ARG1, ARHGAP32, ARPC1A, ARPC2, ARPC3, ARPC5, ARRDC3, ATIC, ATOX1, ATP10B, ATP10D, ATP11B, ATP12A, ATP13A3, ATP1B1, ATP1B3, ATP2A2, ATP5F1C, ATP5MC3, ATP5MF, ATP5MJ, ATP5PO, ATP6V0D1, ATP6V1B2, ATP6V1C2, ATP6V1D, ATP6V1E1, ATP6V1G1, AZGP1, B2M, BAG3, BCAS2, BHLHE40, BIRC3, BLOC1S2, BMAL2, BNIP3, BPIFC, BRK1, BST2, BTG3, C12orf75, C19orf53, C1QA, C1QBP, CAB39, CALM1, CALM2, CALML3, CALML5, CALR, CANX, CAP1, CAPN1, CAPRIN1, CARD18, CASP14, CASP4, CBR3, CBX3, CCAR1, CCL18, CCL19, CCL2, CCNB1, CCNL1, CCT2, CCT3, CCT5, CCT6A, CD36, CD44, CD47, CD52, CDC123, CDC37, CDC42SE1, CDH1, CDH3, CDKN3, CDSN, CERS3, CHD2, CHI3L2, CHIC2, CHMP4B, CKAP4, CLCA2, CLEC7A, CLINT1, CLIP1, CLK1, CLPX, CLTC, CMC4, CMPK1, CNBP, CNFN, CNPY2, COL6A3, COMMD1, COPS2, COX17, COX5A, COX6B1, COX7B, COX7C, COXFA4L3, CPA4, CRABP2, CRCT1, CREG1, CSE1L, CSTA, CSTB, CTCF, CTNNA1, CTSA, CTSB, CTSD, CTSL, CTSS, CTTNBP2NL, CXCL1, CXCL10, CXCL16, CXCL8, CXCL9, CXCR4, CYLD, CYP7B1, DAAM1, DAPL1, DCTN2, DCTN6, DDI2, DDT, DDX21, DDX41, DDX5, DDX6, DEFB1, DEFB4A, DEFB4B, DEK, DENND2C, DENR, DHRS7, DHX32, DICER1, DIS3, DLX5, DNAJB11, DNAJC19, DNAJC2, DNAJC7, DOCK9, DSC2, DSC3, DSG3, DTX3L, DUOX1, DUOXA1, DUSP1, DUSP7, DYNLT1, EDF1, EFCAB14, EGR1, EHF, EIF3A, EIF3D, EIF3J, EIF3M, EIF4EBP1, EIF4G2, EIF5, ELL2, EMP1, ENAH, ENO1, ENSA, EPHA2, EPHX3, EREG, ERO1A, ESRP1, EXT1, EZR, F13A1, FAM110C, FAM162A, FAM25A, FAM43A, FBXO9, FCER1G, FCHSD1, FERMT1, FGFBP1, FHIP1A, FKBP3, FNBP1, FOLH1, FSCN1, FUBP3, FYTTD1, GABRE, GALNT1, GBP1, GBP2, GCNT4, GDA, GDI2, GGCT, GGH, GHITM, GID8, GIMAP1, GJA1, GJB2, GJB6, GLTP, GLUL, GM2A, GNAI3, GNL3, GNPNAT1, GOLGA4, GOLGA7, GPI, GPR15LG, GPR87, GPSM2, GPX3, GRHL1, GRHL3, GRK2, GSDMA, GSDMC, GSTA4, GTF2H1, GZMB, H2AC15, H2AC8, H2AZ1, H3C11, H4C13, H4C2, H4C3, H4C4, HAL, HAT1, HEBP2, HECTD1, HEPHL1, HIF1A, HIGD1A, HLA-DRA, HMGCR, HMGCS1, HMOX1, HNRNPA1, HNRNPAB, HNRNPC, HNRNPD, HNRNPH1, HNRNPL, HNRNPM, HNRNPU, HOMER1, HOOK3, HSBP1, HSD17B4, HSP90B1, HSPA4L, HSPA5, HSPA8, HSPA9, IARS1, IDE, IFI16, IFI27, IFI44, IFI44L, IFI6, IFITM1, IFITM3, IFNGR1, IFNGR2, IGFL1, IL13RA1, IL1RN, IL36A, IL36G, IL36RN, IL4R, IMPA2, IMPDH2, INAFM2, INTS5, IPO7, IPPK, IQGAP1, IRF1, IRF9, ISG15, ITGA6, ITSN2, IVL, JUNB, JUP, KDM5C, KDM7A, KIF5B, KLF3, KLK10, KLK13, KLK6, KLK7, KLK9, KPNB1, KRR1, KRT16, KRT23, KRT6A, KRT6B, KRT6C, KRT77, KRT80, KTN1, KYNU, LAIR2, LAMP2, LAP3, LAPTM5, LARP1, LCE2A, LCE2D, LCE3A, LCE3D, LCE3E, LCE6A, LCN2, LEO1, LIPK, LMNB1, LRRC59, LSM2, LSM6, LTB4R, LTB4R2, LTF, LY6D, LYPD3, LYPLA1, LYZ, M6PR, MACO1, MACROH2A1, MAL2, MANF, MAP4K4, MAPKAP1, MAPRE1, MARK3, MBD2, MCUB, ME1, MED8, MFN1, MINK1, MIX23, MKI67, MMP24OS, MOB1A, MPDU1, MPHOSPH6, MPP7, MPZL1, MPZL2, MPZL3, MREG, MRPL3, MRPL35, MRPL36, MRPL42, MRPL51, MRPS15, MRPS21, MRPS22, MSMP, MT1G, MT2A, MTCH2, MTF1, MTHFD1, MX1, MXD1, MYC, MYH9, MYO1B, MYO1D, MYO1E, MYO5A, NAA15, NAA50, NAMPT, NANS, NAP1L4, NCKAP1, NCOA3, NCOR2, NDEL1, NDRG1, NDRG2, NDUFA1, NDUFA12, NDUFA6, NDUFAB1, NDUFAF2, NDUFAF8, NDUFB1, NDUFB2, NDUFB6, NFIL3, NFKB1, NFKBIA, NFKBIZ, NIBAN2, NIFK, NIPAL2, NIPAL4, NMI, NOL11, NOL7, NOLC1, NOP10, NPLOC4, NRIP1, NT5C3A, NUCLEOLIN, NUDT21, NUDT5, NUFIP2, NUMB, NUSAP1, OAS1, OAS3, OAZ1, OCIAD2, OGFRL1, OGT, ORMDL2, OSBPL2, OSMR, OSTC, OXLD1, P4HB, PAF1, PAIP2, PARP14, PARP4, PARP9, PATL1, PCNA, PCP4L1, PDCD6, PDLIM1, PDS5A, PDZK1IP1, PEA15, PET100, PFDN2, PGK1, PGLYRP4, PGM2, PHAF1, PI3, PITPNA, PITPNB, PKM, PLA2G2F, PLA2G4D, PLA2G4E, PLAT, PLBD1, PLK2, PLSCR1, PNP, PON2, PPA1, PPA2, PPIF, PPL, PPP1CA, PPP1CC, PPP2CA, PPP2R2C, PPP2R5E, PPP4C, PPP4R1, PPP4R3A, PRDM1, PRDX1, PRELID1, PRKCH, PRKCI, PRKDC, PRPF40A, PRRC2C, PRRG4, PRSS27, PSMA3, PSMA4, PSMA5, PSMA7, PSMC4, PSMC5, PSMD1, PSMD10, PSMD11, PSMD12, PSMD2, PSMD7, PSMD8, PSME1, PSMG1, PTBP1, PTBP3, PTP4A1, PTPN1, PTPN11, PTPN12, PTPN13, PTPRC, PTPRE, PWP1, PYCARD, PYGL, RAB10, RAB11A, RAB18, RAB1A, RAB21, RAB25, RAB31, RAB38, RAB5A, RAB5C, RAB7A, RAB8A, RAC1, RAC2, RAN, RANBP9, RAP1B, RASGRP1, RBM39, RBMS1, RCC2, RCOR1, REL, RHCG, RHOA, RIGI, RIOK3, RLIG1, RNASE7, RND3, RNF11, RNF187, RNF19B, RNF6, RP9, RPF2, RPL22L1, RPL41, RPN2, RPS13, RSRC2, RSRP1, RTRAF, S100A10, S100A11, S100A12, S100A14, S100A16, S100A2, S100A7, S100A7A, S100A8, S100A9, S100P, SAA1, SACK1B, SAMD9, SAR1A, SAT1, SBDS, SBSN, SCAPER, SCO2, SCYL2, SDC1, SDHB, SDR16C5, SEC11C, SEC61A1, SEC61G, SERPINB1, SERPINB12, SERPINB13, SERPINB2, SERPINB3, SERPINB4, SERPINB5, SERPINB7, SFN, SFPQ, SHB, SHC1, SLBP, SLC15A1, SLC23A2, SLC26A9, SLC28A3, SLC2A1, SLC39A6, SLC5A1, SLC6A14, SLC7A1, SLC7A5, SLK, SLPI, SLTM, SLURP1, SMC3, SMCHD1, SMYD2, SOD2, SORT1, SP140L, SPCS3, SPDYE18, SPINK5, SPRR1A, SPRR1B, SPRR2B, SPRR2E, SPRR2F, SPRR2G, SPTLC2, SPTSSB, SQLE, SQOR, SRGN, SRM, SRP72, SRPK1, SSR3, ST14, STARD4, STAT1, STAT3, STEAP4, STRN3, SUB1, SUCO, SUDS3, SULT2B1, SUPT16H, SYNCRIP, TAF10, TAF13, TAF1D, TAF9, TALDO1, TAOK1, TC2N, TCEAL9, TCN1, TCP1, TDP2, TFDP1, TGM1, TGM3, THBS1, THOC7, TIAM1, TMED2, TMED7, TMEM154, TMEM165, TMEM171, TMEM40, TMEM45A, TMEM45B, TMEM54, TMEM79, TMEM86A, TMF1, TMPRSS11D, TMSB10, TMX2, TNC, TNFRSF1A, TNFSF10, TNIP1, TNIP2, TNPO1, TOM1, TOMM6, TOP1, TOP2A, TPM4, TPRKB, TPT1, TRA2B, TRAM1, TRAPPC2B, TRIP12, TUBB2A, TUBB6, TUT7, TXN, TXNDC17, TXNDC9, TYMP, TYMS, TYRP1, UBALD2, UBE2B, UBE2K, UBE3C, UCHL3, UGCG, UPP1, UQCC2, UQCR10, UQCRC2, UQCRQ, USO1, USP15, USP7, UTP11, VAMP8, VAPA, VCP, VMP1, VPS26A, WARS1, WDR1, WDR26, WFDC12, WIPI1, WTAP, XPO1, XPO6, XRCC5, YKT6, YWHAB, YWHAE, YWHAH, YWHAQ, YWHAZ, YY1, YY1AP1, ZBED6, ZC3H10, ZC3H12A, ZFP36, ZFP91, ZNF121, ZNF207, ZNF267, ZNF518B, ZNF750, ZNF770, ZNF814
Column: NIHMS831957-supplement-6.xlsx-Psoriasis-SYMBOL
Caption: in the pathogenesis of SLE28,29. Similarly, we found that upon VGLL3 knockdown, SCLE-increased genes (**Supplementary Table 5**)

Genes (322): AADAC, AADACL2, ABCC9, ABCD2, ACKR3, ADAMTS3, ADAMTS5, ADAMTSL1, ADGRD1, AFF3, AGT, AGTR1, AIF1, AKAP12, AKR1E2, ALPK2, AMOTL2, ANGPTL1, ANKRD13C, ANXA5, AP1S2, APBB1IP, ARHGAP24, ARHGAP40, ARL9, ARNT, ARSD, ASAH1, ASAP2, ASTN1, BASP1, BBS9, BCHE, BICC1, BMP4, BST1, BTBD16, BTC, C16orf89, C1QTNF7, C1R, C1S, C3, CA5B, CAB39L, CACNA2D1, CADM1, CCDC112, CCDC85A, CCN4, CD300E, CD300LG, CD36, CDC42EP3, CDH10, CDH12, CDK15, CELF2, CFB, CHRDL1, CLEC12B, CLSTN2, CNKSR2, CNTN4, COL12A1, CP, CPO, CPQ, CPVL, CREB5, CRNN, CYBB, DAW1, DCAF12L2, DDX3X, DEFB132, DHRS7, DHX35, DOCK2, DOK5, DPT, DSEL, DUSP12, EBF1, EDA2R, EFEMP1, EGFL6, EIF4G3, ELOVL6, EML1, EMP1, EMX2, ENPEP, ENPP2, EPB41L2, EPB41L3, ERRFI1, ESR1, EXOC6B, F3, FAM133A, FCER1G, FCER2, FEZ1, FGF16, FGF9, FHL1, FHOD3, FIBIN, FOXF2, FOXO1, FUT4, FYN, GALNT15, GAP43, GAS1, GAS2, GDF10, GEMIN8, GLT8D2, GLYAT, GNG2, GPC3, GPM6B, GPX8, GRAMD2B, GRID1, GRIN3A, GUCY1A2, GYG2, H3-3B, HNRNPH2, HP1BP3, HPGD, HSPA12A, HUNK, IGSF10, IL17D, IL36G, ISM1, ITGAM, ITGB1BP1, ITGBL1, KCNA6, KCND2, KDM6A, KLHL4, KRT2, LAMA2, LAPTM4A, LATS2, LEP, LGR5, LHFPL6, LRCH1, LRFN5, LRRC34, LSAMP, LTBP1, LUZP2, LVRN, LY96, LYPD6, LYVE1, MANBA, MAP2, MAP7D3, MAPK7, MAPRE2, MCUB, MDFIC, MFAP4, MFAP5, MICU1, MITF, MKX, MORF4L2, MS4A4A, MSR1, MTHFD1L, MYO1B, MYO3A, MYO3B, NAV3, NECTIN3, NEFL, NETO1, NMNAT2, NNMT, NOVA1, NPR2, NRDC, NT5E, NTS, NUDT11, OFD1, OSBPL1A, OSR1, OTOP2, OTOP3, OXCT1, PAK3, PALM2AKAP2, PAM, PCDH7, PCDHA3, PCOLCE2, PCSK5, PDGFD, PI16, PID1, PIK3R1, PLEKHA2, PLEKHA5, PLEKHG1, PLP1, PLXNA4, PLXNC1, PMP2, PMP22, PNPLA4, POF1B, POLA1, PRR16, PRRG1, PTGER3, PTPRA, PTPRM, PTX3, PUDP, PYGL, RAB32, RAB9A, RAD51B, RANBP6, RBM45, RBMS3, RECK, REXO2, RGS6, RHOU, RNF139, RRP36, SACK1D, SCCPDH, SCEL, SCN4A, SDC2, SEMA3A, SEMA3D, SERINC1, SERPINB7, SFRP4, SGCD, SGCE, SH3BGRL, SH3KBP1, SIGLEC1, SLC11A1, SLC43A3, SLC7A10, SLC9A9, SLIT3, SLITRK2, SMC1A, SMOC2, SNRPE, SNTB1, SNX10, SNX2, SOX5, SPOCK1, SRI, SRPX, ST7, STAB2, STAC, STEAP4, STK17B, STK32B, STMN2, STS, SVEP1, SYBU, TAFA2, TASP1, TATDN1, TBC1D12, TBX15, TBX5, TDRD10, TEKT3, TGFBR3, THBS2, TIMD4, TIMP2, TIMP3, TM7SF3, TMEM200A, TMEM255A, TMSB15A, TMTC2, TNFSF13B, TRDN, TRIM58, TSPAN8, TTR, TXLNG, UCHL1, USH1G, USP9X, VEGFD, VGLL2, VGLL3, VSIG4, WIF1, XK, YOD1, ZC4H2, ZFX, ZNF704, ZNF711
Column: NIHMS831957-supplement-2.xlsx-Female_biased_genes-Unnamed_0
Caption: (RNA-seq). We identified 661 genes differentially expressed between the two sexes (FDR ≤ 0.1) (**Supplementary Table 1**)

Genes (186): ABCB9, AGO1, AGPAT4, AMER1, AMIGO1, ANKRD52, ANKRD65, ANKRD9, AOPEP, ARHGEF19, ATP8A2, B3GNT3, BARX2, BORCS5, BRINP1, C11orf52, CADPS, CCDC3, CCDC87, CD79A, CDHR2, CFAP184, CHRNA2, CHRNA3, CHST3, CIAO3, CLBA1, CLVS1, CNKSR3, CORIN, CPAMD8, CRACDL, CROT, CSTF2, CSTF2T, CUX2, DAGLB, DAXX, DCAF7, DDR1, DDX3Y, DEF6, DIRAS3, DLG5, DNAJA3, EFCC1, EHF, EIF1AY, ENHO, EPHA4, EXOC3L2, FAM167A, FHIT, FICD, FLYWCH1, FNTB, FOXF1, FOXK2, GALNT3, GBP6, GCGR, GEMIN5, GINS3, GLE1, GLYATL1, GNMT, GPR15, GPX2, GUCY2D, HES1, HEXIM2, HSD17B2, ILDR1, INKA2, IPPK, IQANK1, IRF2, IRX3, IRX4, JCHAIN, KCNA1, KCNIP3, KDM5D, KIAA0319L, KIAA0513, KLHDC7B, KLHDC8B, KLK12, KMT5C, LARP4B, LIF, LNX2, LRIG1, MAP7D2, MEN1, MEX3A, MOGS, MON1A, MPV17L2, MTCL2, MYPOP, MYRF, MZB1, NDE1, NDRG4, NEO1, NPBWR1, NPC1, OPLAH, OVOL2, P2RY2, PANK2, PANK4, PARP3, PDZRN4, PIGO, PIP, POLM, POU2AF1, PPARA, PPP1R26, PROK1, PRRC2B, PTHLH, RAB15, RAB3B, RAC3, RMC1, RNF122, RNF24, RPTN, SACK1A, SCAP, SCNN1A, SELE, SERPINF2, SHROOM2, SIX2, SLC25A26, SLC26A9, SLC29A2, SLC39A5, SMARCAL1, SMG9, SMIM22, SOCS7, SOX7, SPESP1, SREBF1, STARD10, SUDS3, SUSD5, SYNJ2, TAF5L, TBL1Y, TGIF2, TMC6, TMEM250, TMEM41A, TMEM63C, TMSB4Y, TNPO2, TRAF2, TRIM68, TRPV6, TSPAN17, TTLL4, UBASH3A, UNC119B, UQCC1, USP21, UTY, VANGL2, VSTM2A, WFDC2, ZBED2, ZBTB9, ZC3H18, ZFY, ZNF346, ZNF425, ZNF462, ZNF474, ZNF74, ZNF786, ZSCAN18
Column: NIHMS831957-supplement-2.xlsx-Male_biased_genes-Unnamed_0
Caption: (RNA-seq). We identified 661 genes differentially expressed between the two sexes (FDR ≤ 0.1) (**Supplementary Table 1**)

Genes (84): ABCC9, AKAP12, ARSD, ASAH1, ASTN1, BICC1, C1QTNF7, C3, CA5B, CHRDL1, CLEC12B, CP, CPVL, DDX3X, DEFB132, DHRS7, EFEMP1, ENPP2, EPB41L3, ESR1, FCER1G, FEZ1, FGF9, FHL1, FIBIN, FYN, GAP43, GPC3, GPM6B, GRIN3A, GYG2, IGSF10, ISM1, LAMA2, LEP, LGR5, LVRN, MAPK7, MAPRE2, MCUB, MDFIC, MFAP4, NAV3, NECTIN3, NETO1, NMNAT2, NPR2, NT5E, OTOP2, OTOP3, PCOLCE2, PCSK5, PID1, PLEKHA2, PLP1, PMP22, PNPLA4, PUDP, RECK, RGS6, RNF139, SCCPDH, SCN4A, SEMA3D, SGCD, SGCE, SLITRK2, SMC1A, SNX10, SRI, STAC, STMN2, STS, TAFA2, TATDN1, TBX5, THBS2, TMEM255A, TSPAN8, UCHL1, VGLL2, VGLL3, VSIG4, ZFX
Column: NIHMS831957-supplement-3.xlsx-Sheet1-Female_biased_gene
Caption: the top 100 genes that are most significantly female-biased (ranked by FDR, Supplementary Tables 1,**2**)

Genes (50): APOL1, APOL2, ARHGAP25, ARHGDIB, BIRC3, BRCA2, C1R, CCDC69, CD14, CD40, CLEC7A, CMPK2, CYFIP2, DOCK10, ETS1, GIMAP8, HERC5, HERC6, HMMR, IFI44, IFITM1, IFITM3, IGFL1, LGALS3BP, LMNB1, LPXN, LY6E, MKI67, MMP9, MX1, MYBL1, OAS1, OAS2, OAS3, PAG1, PARP9, PTPRE, RSAD2, S100A8, S100A9, SAA1, SECTM1, SPOCK2, STIL, TACC3, TMPRSS4, TNFSF10, UBA7, ZNF189, ZWINT
Column: NIHMS831957-supplement-5.xlsx-Sheet1-Unnamed_0
Caption: × 10−5, specifically 51 SCLE-increased genes that were positively regulated by VGLL3 (Fig. 4g; **Supplementary Table 4**)

Paper: PMC5289297
